Paper: PMC6020236
Gene lists read by software from the paper's tables and supplementary files (Rummagene). Names were converted to human gene symbols, whatever the organism studied; row order is not kept.

Column: 12877_2018_Article_836.nxml--Immune_markers
Caption: IL-1 receptor antagonist (ra), IL-2, IL-4, IL-5, IL-6, IL-7, IL-8, IL-9, IL-10, IL-12 (p70), IL-1**3**  The receiver operating characteristic curve analyses of plasma immune markersIL-1βIL-1raIL-2IL-4IL-5IL-6IL-7IL-8IL-9IL-10IL-12IL-13IL-15IL-17EotaxinbFGFGCSFGMCSFIFN-γIP-10MCP-1MIP-1αMIP-1βPDGFBBRANTESTNFVEGF
Genes (18): CCL2 CCL5 CSF2 CSF3 CXCL10 IL10 IL13 IL15 IL17A IL1RN IL2 IL4 IL5 IL6 IL7 IL9 TNF VEGFA
